Paper: PMC7560654
Source: Rummagene, which extracts columns of genes from supplementary tables. Genes are given as human symbols even where the study used another organism, and not in the table's order.

Column: 41467_2020_18985_MOESM8_ESM.xlsx-UR-Unnamed_1
Caption: included in modules uniquely associated with FC or EXT (Fig. 4d and Supplementary Data **5**)  Supplementary Data 5
Genes (8): CREB1 NFE2L2 XBP1 ESR1 HTT PHF12 HSF2 MYCN
